Paper: PMC12573984
Gene lists read by software from the paper's tables and supplementary files (Rummagene). Names were converted to human gene symbols, whatever the organism studied; row order is not kept.

Column: 13620_2025_Article_311.nxml-Table_4-Unnamed_4
Genes (7): KCNK2, HECW1, HECTD4, GSDME, YTHDC1, AHCTF1, FKBP14

Column: 13620_2025_Article_311.nxml-Table_5-Gene; 13620_2025_Article_311.nxml-Table_6-Gene
Genes (11): STK11, TP53, PALB2, AR, BRCA2, ESR1, CDH1, ERBB2, CDKN2A, PGR, SHBG

Column: 13620_2025_Article_311.nxml-Table_7-Gene
Genes (5): CDKN2A, BRCA2, CDH1, TP53, ERBB2

Column: 13620_2025_311_MOESM1_ESM.docx-2-Gene
Genes (10): PALB2, CDKN2A, AR, STK11, ERBB2, BRCA2, CDH1, TP53, SHBG, PGR
